Paper: PMC7831653 (part 5 of 5)
Source: Rummagene, which extracts columns of genes from supplementary tables. Genes are given as human symbols even where the study used another organism, and not in the table's order.

Column: mmc3.xlsx-DE_mono2_vs_mono1_and_mono3-gene
Caption: annotated the resulting 16 clusters based on the expression of marker genes (Figure 1C; **Table S2**)  Table S2. Marker Genes of Clusters, Differentially Expressed (DE) Genes of mono2 versus mono1 and mono3, TCR Sequencing Primers, Microglia Marker, and Enrichment Analysis of DE Genes of mono2, Related to STAR Methods and Figures 1, 2, and S1Sheet 1 named Marker genes: Top marker genes of all clusters. Average logFC threshold was set to 0.25 and minimal percentage of expressing genes in either of the two populations to 0.25. All genes with an adjusted p value above 0.05 were removed. Only genes with a positive average log fold change were retained. avg_logFC - natural log fold change of the average expression between the corresponding cluster and all remaining clusters; pct.1 - percentage of cells with the gene detected in the corresponding cluster pct.2 - percentage of cells with the gene detected in all remaining clusters; p_val_adj - adjusted p value (based on Bonferroni method). Sheet 2 named DE mono2 versus mono1 and mono3: Differentially expressed genes of mono2 versus mono1 and mono3. Average logFC threshold was set to 0.1 and minimal percentage of expressing genes in either of the two populations to 0.1. All genes with an adjusted p value above 0.05 were removed. A positive average logFC value shows a higher expression in the mono2 cluster. All mitochondrial and ribosomal genes were removed. avg_logFC - natural log fold change of the average expression between mono2 and mono1/3; pct.1 - percentage of cells with the gene detected mono2; pct.2 - percentage of cells with the gene detected in mono1 and mono3 clusters; p_val_adj - adjusted p value (based on Bonferroni method). Sheet 3 named TCR Primer: Technical information of TCR sequencing. TCR - T cell receptor; R - a purine base (arginine (A) or guanine (G); Y - a pyrimidine base (cytosine (C) or thymidine (T); B - a base of either C, G or T; 4 step PCR was used in TCR Repertoire enrichment. 2 annealing steps (63°C and 57°C) were used due to the annealing temperatures’ difference between PolyA primer and TCR rev primer. Temperature was defined with degree Celsius (°C) and duration time in hh:mm:ss. Sheet 4 named Microglia marker: Microglia markers from Sankowski et al. (Sankowski et al., 2019) used for the gene score feature plot (Figure S1D). Sheet 5 named Enrichment analysis of DE genes: Enrichment analysis of significant DE genes of mono2 cluster using EnrichR tool in GO Molecular Function 2018 dataset. Mitochondrial and ribosomal DE genes were removed in advance
Genes (2422): A2M AAK1 AAMP ABCD4 ABHD11 ABHD2 ABHD3 ABI1 ABI2 ABI3 ABL2 ABR ABRACL ACAP2 ACAT2 ACIN1 ACO2 ACP2 ACSL1 ACSL3 ACTG1 ACTR2 ADA2 ADAM10 ADAM15 ADAM17 ADAM28 ADAM9 ADAP2 ADAR ADCY7 ADD1 ADGRE2 ADGRE5 ADGRG6 ADIPOR1 ADORA3 ADPGK ADRM1 AFF4 AFG3L2 AFTPH AGFG1 AGO2 AGO3 AGO4 AGPAT2 AGPAT3 AGTRAP AHCYL1 AHNAK AIF1 AK6 AKAP11 AKAP13 AKAP17A AKAP9 AKIRIN1 AKIRIN2 AKNA AKR1B1 AKR7A2 ALCAM ALDH3B1 ALG3 ALG5 ALKBH7 ALOX5 ALOX5AP AMD1 ANAPC5 ANKH ANKLE2 ANKRD10 ANKRD11 ANKRD12 ANKRD13D ANKRD17 ANKRD37 ANKRD40 ANKRD44 ANKRD49 ANO6 ANP32B AOAH AP1B1 AP1S2 AP2A1 AP2A2 AP3B1 AP3D1 AP5M1 APAF1 APBB1IP APH1A APLP2 APMAP APOE APOL6 APP APPL1 APRT ARAP1 ARF1 ARF4 ARF6 ARGLU1 ARHGAP12 ARHGAP15 ARHGAP18 ARHGAP21 ARHGAP22 ARHGAP24 ARHGAP25 ARHGAP26 ARHGAP27 ARHGAP30 ARHGAP45 ARHGAP5 ARHGAP6 ARHGEF10L ARHGEF2 ARHGEF3 ARHGEF40 ARHGEF6 ARID1A ARID1B ARID3A ARID4A ARID4B ARID5A ARID5B ARIH1 ARL4A ARL4C ARL6IP1 ARL6IP5 ARL6IP6 ARLN ARNT ARPC4 ARPC5 ARRB1 ARRB2 ARRDC1 ARRDC2 ARRDC3 ASAH1 ASAP1 ASCC2 ASCC3 ASH1L ASPH ATF4 ATF6 ATF6B ATF7IP ATG101 ATG16L2 ATL3 ATM ATOH8 ATOX1 ATP13A3 ATP1A1 ATP1B1 ATP1B3 ATP2A2 ATP2B1 ATP5F1E ATP5IF1 ATP5MC3 ATP5ME ATP5MF ATP5PD ATP5PF ATP6AP1 ATP6AP2 ATP6V0A1 ATP6V0B ATP6V0D1 ATP6V0E1 ATP6V1A ATP6V1B2 ATP6V1F ATP6V1H ATP8B4 ATRAID ATRX ATXN2 ATXN3 AUP1 AVPI1 AXL AZI2 B2M B3GAT3 B4GALT1 BACH1 BANF1 BASP1 BAX BAZ1A BAZ1B BAZ2A BAZ2B BBC3 BBLN BBX BCAP29 BCAP31 BCAT1 BCL10 BCLAF1 BDP1 BHLHE41 BID BIRC6 BLOC1S1 BLOC1S6 BLTP1 BMP2K BNIP2 BNIP3L BOD1 BOD1L1 BOLA3 BPTF BRD10 BRD2 BRD3 BRD4 BRD7 BRWD1 BSDC1 BSG BST2 BTBD7 BTF3 BTG1 BTG2 BTG3 BUD23 C14orf119 C19orf53 C1GALT1 C1QA C1QB C1QC C1orf162 C1orf52 C1orf54 C1orf56 C22orf39 C3 C3AR1 C5AR1 C5orf15 C5orf24 C6orf62 C6orf89 C9orf72 CAB39 CACUL1 CALCOCO1 CALCOCO2 CALHM6 CALM1 CALM2 CALM3 CALU CAMK1D CAMTA1 CAND1 CANX CARD16 CARD8 CAST CBL CBX6 CCAR1 CCDC112 CCDC12 CCDC174 CCDC47 CCDC50 CCDC59 CCDC82 CCDC85B CCDC88A CCL2 CCL3 CCL3L1 CCL4 CCL4L2 CCM2 CCNC CCNH CCNL1 CCNY CCPG1 CCR1 CCS CCZ1 CD14 CD151 CD163 CD164 CD180 CD2AP CD300A CD300C CD302 CD33 CD4 CD40 CD46 CD48 CD53 CD55 CD58 CD63 CD68 CD69 CD74 CD81 CD83 CD84 CD86 CD9 CD93 CD99 CDC27 CDC42SE1 CDC50A CDIPT CDK11B CDK12 CDK13 CDK5RAP3 CDK6 CDKN1A CDS2 CDV3 CEBPA CEBPB CEBPD CEBPG CEBPZ CELF1 CELF2 CEP170 CEP350 CERS2 CERS6 CERT1 CES2 CFAP97 CFD CFDP1 CFLAR CFP CGGBP1 CH25H CHCHD10 CHCHD7 CHD1 CHD2 CHD4 CHD9 CHID1 CHMP1B CHMP2A CHMP3 CHPT1 CHST11 CHST15 CHSY1 CHURC1 CIAO2A CIB1 CIITA CIMAP1B CISD2 CITED2 CKLF CKS2 CLCN3 CLEC10A CLEC12A CLEC4E CLEC5A CLEC7A CLIC1 CLIP1 CLK1 CLK3 CLK4 CLN5 CLN8 CLPTM1L CLPX CLTC CMC1 CMIP CMKLR1 CMTM3 CMTM6 CMTM7 CMTR2 CNEP1R1 CNIH4 CNOT2 CNOT4 CNOT7 CNPPD1 CNPY2 CNPY3 CNTRL COLEC12 COLGALT1 COMMD2 COMMD5 COMT COPA COPB1 COPS9 COPZ1 CORO1C COX14 COX19 COX20 COX6A1 COX6C COX7A2 COX7A2L COX7B COX7C COX8A CPEB4 CPED1 CPM CPNE1 CPPED1 CPVL CRBN CREB1 CREB3L2 CREBBP CREBL2 CREBRF CREG1 CREM CRK CRLS1 CSF1R CSF2RA CSF3R CSK CSNK1D CST3 CSTA CSTB CTBP1 CTBP2 CTBS CTCF CTDNEP1 CTDSP1 CTDSP2 CTNNA1 CTNNB1 CTNND1 CTR9 CTSA CTSB CTSC CTSD CTSH CTSL CTSS CTSZ CTTNBP2 CTTNBP2NL CUL1 CUL3 CUL5 CUTA CUX1 CWF19L2 CX3CR1 CXADR CXCL16 CXCR4 CYB561D2 CYB5R1 CYBA CYBB CYBC1 CYBRD1 CYCS CYFIP1 CYLD CYP20A1 CYP27A1 CYRIA CYTH1 CYTH2 CYTH4 CYTIP CZIB DAB2 DAD1 DAP DAPP1 DARS1 DCAF7 DCP2 DCTN2 DDAH2 DDIT3 DDIT4 DDOST DDRGK1 DDT DDX17 DDX18 DDX21 DDX24 DDX27 DDX3X DDX46 DDX5 DDX6 DDX60L DEGS1 DEK DELE1 DENND3 DENND4B DENND5A DERL1 DERL2 DGLUCY DHRS3 DHRS7 DHX29 DHX36 DIAPH1 DIAPH2 DICER1 DLD DMAC1 DMXL2 DNAAF9 DNAJA1 DNAJB11 DNAJB12 DNAJB14 DNAJB6 DNAJB9 DNAJC1 DNAJC13 DNAJC15 DNAJC2 DNAJC3 DNAJC4 DNAJC5 DNAJC7 DNPH1 DNTTIP1 DOCK10 DOCK11 DOCK2 DOCK4 DOCK5 DOCK8 DOK1 DOK2 DPP7 DPYSL2 DRAM1 DSC2 DSE DST DTX3L DUSP1 DUSP11 DUSP3 DUSP6 DYNC1H1 DYNC1LI2 DYNLL1 DYNLRB1 DYNLT1 DYNLT3 E2F3 EAF2 EAPP ECHS1 EDEM3 EEA1 EEF1A1 EEF1B2 EEF1D EFCAB14 EFHD2 EFR3A EGFL7 EGLN1 EGR1 EGR2 EGR3 EHD4 EHMT1 EI24 EIF1AX EIF1B EIF2AK1 EIF2AK2 EIF2AK4 EIF3A EIF3G EIF3I EIF3L EIF4A1 EIF4G1 EIF5 EIF5A EIF5B EIF6 ELAVL1 ELF1 ELF2 ELL2 ELMO1 ELOA ELOB ELOC ELOVL1 EMC10 EMC3 EMC4 EMC7 EMILIN2 EMP3 ENG ENO1 ENSA ENTPD1 ENY2 EP300 EPB41L2 EPB41L3 EPC1 EPN1 EPRS1 EPS15 EPS8 EPSTI1 ERAP2 ERBIN ERGIC1 ERGIC2 ERGIC3 ERH ERICH1 ERLEC1 ERP44 ERV3-1 ESF1 ESYT1 ETF1 ETNK1 ETS2 ETV6 EVI2A EVI2B EVI5 EXOC1 EXOC7 EZR F13A1 F8A1 FABP5 FADS1 FAM107B FAM111A FAM120A FAM133B FAM20C FAM217B FAM3C FAM53C FAM91A1 FAR1 FASTK FAU FBXL15 FBXL5 FBXO11 FBXW5 FCER1G FCGBP FCGR1A FCGR2A FCGR2B FCGR3A FCGRT FCHO2 FCHSD2 FES FEZ2 FGD2 FGD4 FGFR1OP2 FGL2 FGR FILIP1L FIS1 FKBP15 FKBP1A FKBP2 FKBP5 FLI1 FLNA FMNL1 FMNL2 FMNL3 FNBP4 FNDC3A FNIP1 FNIP2 FOLR2 FOS FOSL2 FOXN2 FOXN3 FOXO3 FOXP1 FPR1 FRG1 FRMD4A FRMD4B FRYL FSCN1 FTH1 FTL FUCA1 FUCA2 FUNDC2 FUS FXN FYB1 FYRD1 FZD1 G3BP2 GAA GABARAP GABARAPL1 GABARAPL2 GADD45B GAK GALK1 GALNT1 GALNT2 GANAB GAPDH GAS6 GAS7 GASK1B GATAD1 GATM GBP1 GBP4 GCC2 GDI2 GFUS GGA1 GGNBP2 GIMAP4 GIMAP8 GINM1 GIT2 GK GLA GLB1 GLG1 GLIPR1 GLIPR2 GLO1 GLRX GLRX3 GLS GLUL GMFB GMFG GNA13 GNA15 GNAI2 GNAI3 GNAQ GNB1 GNB2 GNB4 GNG5 GNL3 GNPTAB GNPTG GNS GOLGA4 GOLGB1 GOLIM4 GOLM2 GOLPH3 GON4L GOPC GOSR1 GPAA1 GPAT3 GPAT4 GPATCH2L GPATCH8 GPBAR1 GPBP1 GPBP1L1 GPCPD1 GPNMB GPR108 GPR155 GPR183 GPR34 GPR65 GPRIN3 GPX3 GRB2 GRINA GRK2 GRK3 GRN GSAP GSN GSPT1 GSTK1 GSTP1 GTF2B GTF2H2 GTF2I GTF3A GUK1 GUSB GYPC H1-0 H2AJ H3-3B H4C3 HACD4 HAPSTR1 HAVCR2 HBEGF HBP1 HCFC1R1 HCK HCLS1 HCST HDAC2 HDAC5 HECA HECTD1 HELZ HERC2 HERPUD1 HEXA HEXB HGSNAT HHEX HIF1A HIGD2A HINT2 HIPK1 HIPK3 HLA-A HLA-B HLA-C HLA-DMA HLA-DMB HLA-DOA HLA-DPA1 HLA-DQA1 HLA-DQA2 HLA-DQB1 HLA-DRA HLA-DRB1 HLA-DRB5 HLA-E HM13 HMGB2 HMGN1 HMGN2 HNRNPD HNRNPDL HNRNPF HNRNPH2 HNRNPM HNRNPU HNRNPUL1 HOOK3 HP1BP3 HPCAL1 HPGDS HPRT1 HPS4 HSBP1 HSD17B11 HSD17B12 HSF1 HSP90B1 HSPA1A HSPA5 HSPA6 HSPA9 HSPB1 HSPBAP1 HSPH1 HTRA1 HVCN1 IBTK ICAM2 ID2 IDS IER2 IER3 IER3IP1 IER5 IFI16 IFI27L2 IFI30 IFI35 IFI44L IFIT2 IFIT3 IFITM3 IFNAR1 IFNGR1 IFNGR2 IFRD1 IFRD2 IGFLR1 IGSF21 IGSF6 IKBIP IKBKB IKZF1 IL10 IL10RA IL13RA1 IL17RA IL18 IL1B IL1RN IL2RG IL4R IL6R IL6ST ILK IMP3 INAFM2 ING3 INKA1 INPP4A INPP5D INSIG1 INSIG2 INTS10 IPO5 IPO7 IQGAP1 IQGAP2 IQSEC1 IRAG2 IRAK3 IREB2 IRF1 IRF2BP2 IRF5 IRF7 IRS2 ITFG1 ITGAE ITGAM ITGAX ITGB1 ITGB2 ITGB5 ITM2B ITPR2 ITPRIPL2 ITSN1 ITSN2 IVD IVNS1ABP IWS1 JAGN1 JAK1 JAK2 JAML JARID2 JDP2 JKAMP JMJD1C JOSD1 JPT1 JTB JUN JUNB JUND KANSL1 KAT6A KATNBL1 KCNK6 KCNQ1 KCTD12 KCTD20 KDELR2 KDM2A KDM5A KDSR KHDRBS1 KIAA0930 KIAA2013 KIDINS220 KIF5B KIN KLF13 KLF2 KLF3 KLF4 KLF6 KLF7 KLHDC3 KLHL24 KMT2A KMT2C KMT2E KMT5B KPNA4 KPNA6 KPNB1 KRAS KRCC1 KRTCAP2 KTN1 KYNU LACTB LAIR1 LAMP1 LAMP2 LAMTOR1 LAMTOR2 LAMTOR4 LAP3 LAPTM4A LAPTM5 LARP1 LARP4 LARP7 LARS1 LAT2 LBR LCOR LDHA LDHB LDLRAD4 LENG1 LENG8 LEPROT LEPROTL1 LGALS1 LGMN LHFPL2 LILRA2 LILRA5 LILRB1 LILRB2 LILRB3 LILRB4 LIMS1 LIPA LMAN1 LMAN2 LMBR1L LMBRD1 LMO2 LMO4 LONP2 LPAR5 LPAR6 LPCAT2 LPGAT1 LPIN2 LPP LRCH4 LRP1 LRP10 LRPAP1 LRPPRC LRRC25 LRRC58 LRRFIP1 LRRK1 LRRK2 LSM2 LSM3 LST1 LTA4H LTBR LUC7L3 LUZP1 LY6E LY86 LYL1 LYN LYRM2 LYSMD2 LYST LYVE1 LYZ M6PR MACF1 MACROH2A1 MAF MAFB MAFG MAGEF1 MAGT1 MALT1 MAN1A1 MAN2A1 MANBA MANF MAP1S MAP2K1 MAP3K1 MAP3K11 MAP3K2 MAP3K3 MAP3K8 MAP4K4 MAP7D1 MAPK1 MAPK1IP1L MAPK3 MAPRE1 MARCHF1 MARCHF6 MARCHF7 MARCKS MARCO MARF1 MAT2A MAT2B MBD4 MBNL1 MBOAT7 MBP MCFD2 MCL1 MCMBP MCOLN1 MCTS1 MDH2 MDM2 MDM4 MEA1 MECP2 MED10 MED11 MED13 MED13L MED30 MED7 MED8 MEF2A MEF2C MEF2D MESD METRNL METTL26 MFSD1 MFSD12 MGAT1 MGAT2 MGAT4A MGLL MGST2 MGST3 MIA2 MIA3 MICOS10 MID1IP1 MIDEAS MIDN MIER1 MIIP MILR1 MIS18BP1 MKLN1 MKNK1 MKNK2 MKRN1 MLEC MLXIP MLXIPL MNDA MOB1A MOB3A MOB4 MORC3 MPC2 MPEG1 MPG MPHOSPH6 MPHOSPH8 MPST MR1 MRC1 MRPL15 MRPL23 MRPL32 MRPL33 MRPL51 MRPL52 MRPS18C MRPS21 MRPS30 MRPS5 MS4A4A MS4A6A MS4A7 MSL1 MSN MSR1 MT2A MTDH MTF2 MTHFR MTMR14 MTPN MTSS1 MTUS1 MX2 MXD4 MXI1 MYC MYCBP2 MYD88 MYDGF MYL12B MYLIP MYO1F MYO9B MYOF MZT2A MZT2B N4BP2L2 NAA10 NAA15 NAA38 NAAA NABP1 NACA NAGA NAGK NAIP NAMPT NAPRT NARF NAT9 NAXE NBDY NBEAL1 NBPF14 NBR1 NCF1 NCF2 NCF4 NCK1 NCOA1 NCOA3 NCOR1 NCSTN NDFIP1 NDUFA1 NDUFA12 NDUFA13 NDUFA2 NDUFA3 NDUFA8 NDUFAF3 NDUFB1 NDUFB2 NDUFB3 NDUFB4 NDUFB9 NDUFS2 NDUFS5 NDUFS6 NDUFV3 NECTIN2 NEDD8 NEMF NENF NF1 NFAM1 NFAT5 NFATC2 NFATC2IP NFE2L2 NFIC NFIL3 NFKBIA NFKBID NFKBIZ NGDN NHLRC3 NICOL1 NIN NIPBL NKIRAS2 NLRP3 NME1 NME2 NME3 NME4 NMI NOC2L NOL11 NOL7 NOL8 NOP56 NOTCH2 NPC2 NPEPPS NPTN NR1H2 NR3C1 NR4A1 NR4A2 NRBF2 NRDC NRIP1 NRP2 NRROS NSA2 NSD1 NSD3 NSFL1C NSMCE3 NSRP1 NT5C NUB1 NUDT1 NUDT16 NUDT3 NUDT4 NUFIP2 NUMA1 NUMB NUP107 NUP214 NUP50 NUP62 NUTF2 OARD1 OCIAD1 OGFR OGFRL1 OLA1 OLR1 ORAI2 ORMDL1 ORMDL2 OS9 OSBPL11 OSBPL1A OSBPL8 OSCAR OSER1 OSM OSTF1 OSTM1 OTUD1 OTULINL OXA1L OXR1 P2RX4 P2RX7 P2RY13 P4HA1 P4HB PABPC4 PABPN1 PADI2 PAFAH1B1 PAFAH1B2 PAG1 PAK1IP1 PAK2 PAN3 PAPOLA PARK7 PARP14 PARVG PBRM1 PCBD1 PCBP1 PCBP2 PCF11 PCM1 PCMTD1 PCNP PCNX4 PDAP1 PDCD10 PDCD6IP PDE3B PDE4A PDE4B PDE4DIP PDGFB PDIA3 PDIA4 PDIA6 PDPK1 PDS5A PDS5B PEAK1 PEBP1 PECAM1 PELI1 PER1 PEX2 PFDN5 PGAM1 PGGT1B PGLS PGP PHACTR4 PHB1 PHC2 PHF14 PHF20 PHF20L1 PHF3 PHIP PHKB PHKG2 PHYKPL PIAS1 PICALM PIGBOS1 PIGT PIK3AP1 PIK3C2A PIK3R1 PILRA PIN4 PIP4P1 PIP4P2 PJA2 PKM PKN1 PKN2 PLA2G15 PLAUR PLBD1 PLCB2 PLD3 PLEC PLEK PLEKHA2 PLEKHB2 PLEKHF2 PLEKHJ1 PLEKHO1 PLEKHO2 PLK3 PLPP5 PLSCR1 PLTP PLXDC2 PLXNB2 PLXND1 PMAIP1 PMFBP1 PNISR PNKP PNN PNPLA6 PNRC1 PNRC2 POGK POGZ POLK POLR2A POLR2I POLR2K POLR2L POR POU2F2 PPA1 PPARD PPDPF PPFIA1 PPIA PPIB PPIG PPIH PPIL4 PPIP5K2 PPM1B PPP1CA PPP1CB PPP1CC PPP1R10 PPP1R12A PPP1R15A PPP1R18 PPP1R2 PPP2CA PPP2R5E PPP3CA PPP4C PPP4R3A PPT1 PRAM1 PRCP PRDM1 PRDX2 PRDX4 PRDX5 PREX1 PRKAG2 PRKAR1A PRKAR2A PRKCB PRKCD PRKCSH PRKD3 PRKDC PRKX PRMT2 PRNP PRPF38B PRPF40A PRPF8 PRR14L PRRC2B PRRC2C PRXL2C PSAP PSEN1 PSENEN PSMA3 PSMB5 PSMC4 PSMD11 PSMD14 PSMD7 PSME1 PSME2 PTAFR PTBP1 PTBP3 PTDSS1 PTEN PTGER4 PTGES3 PTGIR PTK2B PTMA PTP4A2 PTPN1 PTPN12 PTPN2 PTPN6 PTPN7 PTPRA PTPRC PTPRE PTPRJ PTRHD1 PTTG1IP PUM1 PUM2 PURA QKI QSOX1 RAB10 RAB11FIP1 RAB1A RAB20 RAB21 RAB22A RAB27A RAB2A RAB31 RAB32 RAB5IF RAB6A RABAC1 RABIF RAC1 RAC2 RACK1 RAD21 RAD23A RAD51C RALBP1 RALY RAMP1 RAN RANBP2 RAP2A RAP2B RAPGEF1 RAPH1 RASA2 RASGEF1B RASGRP2 RASSF2 RASSF4 RASSF5 RB1 RB1CC1 RBIS RBM17 RBM23 RBM25 RBM26 RBM39 RBM4 RBM47 RBM5 RBM6 RBM7 RBM8A RBMS1 RBPJ RBX1 RCC2 RCHY1 RCN2 RCOR1 RCSD1 RDH11 RDX REEP3 REEP5 REL RENBP RER1 RERE REST RETREG2 REV1 REV3L REX1BD RGL1 RGL2 RGS1 RGS12 RGS2 RHBDF2 RHOB RHOQ RHOT1 RICTOR RIF1 RILPL2 RIN2 RIN3 RIOK3 RIPK2 RNASE1 RNASE2 RNASE6 RNASEH2C RNASEK RNASET2 RND3 RNF115 RNF13 RNF130 RNF135 RNF139 RNF144B RNF145 RNF146 RNF149 RNF168 RNF170 RNF181 RNF216 RNF41 RNF5 RNFT1 RNH1 RNMT RNPEP RNPEPL1 RNPS1 RO60 ROCK1 ROMO1 RRAGC RRAS RRBP1 RREB1 RRP7A RSBN1L RSF1 RSL1D1 RSRC1 RSRC2 RSRP1 RTF1 RTF2 RTN3 RTN4 RTRAF RUFY1 RUFY3 RUNX1 RWDD1 RXRA S100A4 S100A6 S100A8 S100A9 SAMD4A SAMD9L SAMHD1 SAMSN1 SAP18 SAP30 SAR1B SARAF SAT1 SAT2 SATB1 SBF2 SBNO1 SCAF11 SCAMP2 SCAMP3 SCAND1 SCAPER SCARB2 SCIMP SCIN SCOC SCP2 SCPEP1 SDCCAG8 SDF2 SDF2L1 SDF4 SDHD SDR39U1 SEC11A SEC11C SEC14L1 SEC31A SEC61A1 SEC61B SEC61G SEC62 SEC63 SECISBP2 SECISBP2L SECTM1 SEL1L SELENOF SELENOK SELENOM SELENOP SELENOS SELENOT SELENOW SELPLG SEM1 SENP6 SEPTIN9 SERF2 SERINC1 SERINC3 SERINC5 SERPINA1 SERPINB6 SERPINB9 SERPING1 SERTAD3 SESN1 SET SETD2 SETD5 SETX SF1 SF3B1 SFPQ SFT2D1 SFT2D2 SGK1 SGK3 SH2B3 SH3BP2 SH3GLB1 SH3KBP1 SH3TC1 SHFL SHMT1 SHOC2 SHPRH SIAH1 SIAH2 SIGLEC1 SIGLEC9 SIL1 SIPA1L1 SIRPA SKAP2 SKIL SKP1 SLA SLC11A1 SLC12A9 SLC15A3 SLC16A3 SLC18B1 SLC1A3 SLC1A5 SLC25A19 SLC25A3 SLC25A36 SLC25A37 SLC25A39 SLC25A6 SLC2A3 SLC2A5 SLC30A7 SLC31A2 SLC35B1 SLC35F6 SLC35H1 SLC36A4 SLC38A10 SLC38A2 SLC39A1 SLC39A10 SLC39A3 SLC3A2 SLC40A1 SLC43A2 SLC4A7 SLC50A1 SLC52A2 SLC66A2 SLC66A3 SLC71A2 SLC75A1 SLC7A5 SLC7A7 SLC8A1 SLC9A9 SLCO2B1 SLF2 SLFN11 SLTM SMAD2 SMAP2 SMARCA2 SMARCA5 SMARCC1 SMARCC2 SMC1A SMC3 SMC5 SMCHD1 SMDT1 SMG1 SMIM14 SMIM3 SMS SMU1 SMURF2 SNRPD2 SNRPF SNW1 SNX10 SNX13 SNX14 SNX18 SNX27 SNX29 SNX5 SNX9 SOAT1 SOCS3 SOCS6 SOD1 SOD2 SON SORL1 SORT1 SOS2 SP1 SP100 SP3 SPAG7 SPAG9 SPATA13 SPCS1 SPCS2 SPCS3 SPEN SPG11 SPG21 SPG7 SPI1 SPINT2 SPNS1 SPON1 SPOP SPP1 SPPL2A SPPL3 SPRED1 SPSB3 SPTLC1 SPTLC2 SQLE SRD5A3 SREK1 SREK1IP1 SRGAP1 SRGAP2 SRGAP2B SRGAP2C SRGN SRM SRP19 SRP54 SRP9 SRPRA SRPRB SRRM1 SRRM2 SRRT SRSF1 SRSF10 SRSF11 SRSF2 SRSF4 SRSF5 SRSF6 SRSF7 SRSF9 SSBP1 SSBP2 SSH1 SSH2 SSNA1 SSR1 SSR3 ST13 ST3GAL1 ST3GAL5 ST3GAL6 ST6GAL1 ST8SIA4 STAB1 STAG1 STAG2 STARD3NL STARD7 STAT2 STAT3 STAT6 STEAP3 STIM2 STING1 STK10 STK17B STK24 STK38L STK4 STMN1 STMP1 STOM STRAP STT3B STX11 STX12 STX16 STX4 STX7 STX8 STXBP2 STXBP3 SUB1 SUCLG1 SUCLG2 SULF2 SUMF2 SUMO3 SUN2 SUPT16H SUPT20H SUPT5H SUPT6H SUSD3 SUSD6 SVBP SWAP70 SYAP1 SYF2 SYK SYNCRIP SYNGR2 SYNJ2BP SYPL1 SYT17 TAB2 TACC1 TAF1D TAF3 TAF7 TAGAP TAGLN2 TALDO1 TANK TAOK1 TAOK3 TAP1 TAP2 TAPBP TARDBP TASL TASOR TAX1BP1 TBC1D2B TBC1D5 TBC1D9 TBCA TBCC TBL1XR1 TBXAS1 TCEAL8 TCERG1 TCF25 TCF4 TCIRG1 TCOF1 TDG TECR TENT2 TENT5A TERF1 TERF2IP TES TET2 TEX264 TFEC TFG TFRC TGFB1 TGFBI TGFBR1 TGFBR2 TGIF1 TGOLN2 THEMIS2 THOC2 THOC7 THRAP3 THUMPD1 TIMP1 TIMP2 TINF2 TLE3 TLK1 TLN1 TLNRD1 TLR1 TLR2 TLR4 TLR5 TLR7 TM2D1 TM2D2 TM6SF1 TM7SF3 TM9SF2 TM9SF3 TMA7 TMBIM1 TMBIM4 TMBIM6 TMCC3 TMCO1 TMED1 TMED10 TMED2 TMED3 TMED4 TMED5 TMED7 TMED9 TMEM106A TMEM11 TMEM123 TMEM126A TMEM127 TMEM128 TMEM131 TMEM147 TMEM14B TMEM14C TMEM150A TMEM165 TMEM170A TMEM176A TMEM176B TMEM179B TMEM192 TMEM205 TMEM208 TMEM219 TMEM223 TMEM230 TMEM248 TMEM256 TMEM33 TMEM50A TMEM50B TMEM59 TMEM60 TMEM70 TMEM87A TMEM9B TMF1 TMPO TMSB10 TMSB4X TMT1A TMUB2 TMX1 TMX2 TNFAIP2 TNFRSF1A TNFRSF1B TNFSF10 TNFSF13B TNKS2 TNRC6A TNRC6B TOB1 TOB2 TOM1 TOMM20 TOMM22 TOMM5 TOMM7 TOP1 TOP2B TOPORS TOR1A TOR1AIP2 TOR2A TOR3A TOX4 TP53I13 TPGS1 TPM1 TPMT TPP1 TPR TPST2 TPT1 TRA2A TRA2B TRAF3IP3 TRAM1 TRAPPC4 TREM1 TREM2 TRIB1 TRIM13 TRIM14 TRIM33 TRIM38 TRIM44 TRIM56 TRIM8 TRIOBP TRIP11 TRIR TRMT1 TRMT10C TRMT112 TRMT13 TRPS1 TRPV2 TSC22D3 TSEN34 TSG101 TSNAX TSPAN14 TSPAN3 TSPAN31 TSPAN4 TSPYL1 TSSC4 TSTD1 TTC1 TTC14 TTC17 TTC19 TTC3 TTYH3 TUBA1A TUBA1B TUBB TUBGCP2 TUT7 TXN TXNDC12 TXNIP TYMP TYROBP U2SURP UBA3 UBA52 UBAC1 UBAC2 UBE2B UBE2D1 UBE2E1 UBE2E2 UBE2G2 UBE2J2 UBE2K UBE2L6 UBE2N UBE2Q1 UBE2R2 UBE2S UBE2W UBE3A UBE4A UBL5 UBN1 UBR4 UBXN11 UBXN2B UBXN4 UCP2 UFC1 UFM1 UGCG UHMK1 UNC50 UNC93B1 UPF2 UPF3B UPP1 UQCC2 UQCR11 UQCRC1 UQCRC2 UQCRQ UROS USO1 USP15 USP16 USP22 USP34 USP4 USP47 USP48 USP53 USP8 USP9X UVRAG UXT VAMP2 VAMP3 VAMP5 VAPA VBP1 VCL VCP VDAC1 VEZF1 VGLL4 VIM VKORC1 VMO1 VMP1 VPS13C VPS26A VPS35 VPS36 VPS8 VSIG4 VSIR VTI1B WAC WAPL WARS1 WAS WASF2 WASHC4 WBP1L WDFY2 WDR11 WDR26 WDR45 WDR82 WIPF1 WIPF2 WIPI1 WIPI2 WNK1 WSB1 WTAP XAF1 XBP1 XIAP XPC XPO1 XRCC5 XRN2 YAF2 YBX3 YIF1A YIF1B YIPF3 YIPF4 YIPF5 YIPF6 YME1L1 YPEL2 YPEL3 YPEL5 YTHDC1 YTHDC2 YTHDF2 YTHDF3 YWHAB YWHAG YWHAQ YWHAZ YY1 ZBTB1 ZBTB20 ZBTB35 ZBTB38 ZBTB44 ZBTB7A ZC3H13 ZC3HAV1 ZDHHC12 ZDHHC7 ZEB2 ZFAND5 ZFC3H1 ZFHX3 ZFP36 ZFP36L1 ZFP36L2 ZFR ZFTRAF1 ZFX ZFYVE16 ZFYVE21 ZKSCAN1 ZMPSTE24 ZMYM2 ZNF106 ZNF148 ZNF207 ZNF22 ZNF24 ZNF292 ZNF302 ZNF326 ZNF331 ZNF37A ZNF397 ZNF428 ZNF430 ZNF431 ZNF451 ZNF467 ZNF503 ZNF518A ZNF562 ZNF638 ZNF644 ZNF7 ZNF706 ZNF75A ZNF791 ZNF800 ZNG1E ZRANB2 ZRSR2 ZSWIM6 ZSWIM7 ZYX

Column: mmc3.xlsx-Microglia_marker-genes
Genes (235): A2M ACTB ACTG1 ADAP2 ADGRG1 ADORA3 ALOX5AP APOC1 APOE ARID5A ASAH1 B2M B3GNT5 BCL6 BTG2 C1QA C1QB C1QC C3 C3AR1 C5AR1 CACNA1A CCL2 CCL3 CCL4 CCL4L2 CCL8 CCNL1 CD14 CD63 CD74 CD83 CD9 CDKN1A CEBPB CEBPD CH25H CITED2 CLEC5A CPM CPVL CSRNP1 CST3 CTSB CTSD CX3CR1 CXCL8 CXCR4 CYTH3 DBI DDIT4 DDX3X DHRS7 DHRS9 DNAJB1 DNASE2 DUSP1 EDN1 EEF1A1 EEF1B2 EGR1 EGR2 EGR3 EIF4E ELF1 ELL2 EVI2A FAM53C FCER1G FGL2 FKBP5 FOLR2 FOS FOSB FSCN1 FTL FZD1 GADD45B GAL3ST4 GAPDH GBP2 GIMAP1 GIMAP7 GLDN GNA13 GNAI2 GPN3 GPNMB GPR183 GPR34 GPX1 GSN HAMP HCLS1 HERPUD1 HLA-A HLA-B HLA-C HLA-DPA1 HLA-DPB1 HLA-DQA1 HLA-DQB1 HLA-DRA HLA-DRB1 HLA-DRB5 HSP90AA1 HSP90AB1 HSPA1A HSPA1B HSPA6 HSPA8 HSPB1 HSPH1 HTRA1 ID2 IER2 IER3 IER5 IFI44L IFRD1 IL1A IL1B IL1RN INTS6 IRAK2 ITM2C IVNS1ABP JUNB KCNJ2 KDM6B KLF10 KLF2 KLF6 LAPTM5 LCP1 LGALS9 LHFPL2 LILRA4 LIPA LPL LYVE1 MAF MAFB MARCHF1 MARCKS MCL1 MIDN MYO1E NFKBIA NFKBID NFKBIZ NR4A2 NR4A3 NRIP1 OLR1 OSM OTUD1 P2RY12 PADI2 PDGFB PDK4 PDPN PER1 PLA2G7 PLAUR PLK3 PPP1R15A PPT1 PSAP PTGER4 PTGS2 RAB1A RASGEF1B RGCC RGS1 RGS16 RGS2 RHOB RNASET2 RPL10A RPL14 RPL15 RPL19 RPL23 RPL23A RPL27A RPL28 RPL29 RPL30 RPL31 RPL7 RPL7A RPLP1 RPLP2 RPS12 RPS17 RPS19 RPS27 RPS3A S100A11 SEC14L1 SELPLG SERPINE1 SGK1 SIGLEC8 SKIL SLC11A1 SLC1A3 SLC25A37 SLC44A2 SPP1 SPRY1 SPRY2 SRGN SUCNR1 SVOP TASL TGFBR1 TIPE3 TMEM119 TMIGD3 TMSB4X TNF TNFSF18 TPT1 TREM2 TRIB1 TSC22D2 TSC22D3 VSIG4 WIPF3 XIRP1 YWHAH ZFP36 ZFP36L2
